Paper: PMC12859043 (part 1 of 2)
Gene lists read by software from the paper's tables and supplementary files (Rummagene). Names were converted to human gene symbols, whatever the organism studied; row order is not kept.

Column: 42003_2025_9422_MOESM3_ESM.xlsx-SD_2-PRICKLE1
Genes (1122): A2M, AARSD1, ABCB1, ABCB10, ABCB6, ABCC1, ABCC10, ABCC4, ABHD11, ABHD16A, ABHD6, ABI1, ACACA, ACACB, ACAD9, ACADSB, ACAP2, ACAT1, ACO2, ACOT7, ACOT8, ACOT9, ACSF3, ACSL1, ACSL3, ACSL4, ACSS1, ADAM10, ADAM9, ADAMTS1, ADCY6, ADGRE5, ADGRG6, ADGRL1, ADGRL2, ADGRL3, ADPGK, ADPRS, AFF3, AGAP1, AGAP3, AGFG2, AGK, AGPAT2, AGPAT4, AGPAT5, AGPS, AHR, AHSG, AIG1, AKAP8L, ALDH1B1, ALDH1L2, ALDH2, ALDH5A1, ALDH9A1, ALG10, ALG11, ALG12, ALG3, ALG9, ALKBH1, ALKBH4, ALOX12B, AMDHD2, AMER1, AMFR, AMOTL1, ANKH, ANKRD26, ANKRD49, ANKRD50, ANXA11, ANXA7, AP1G1, AP2A1, APC, APOB, AQR, ARAP2, ARFGEF2, ARG1, ARHGAP21, ARHGAP22, ARHGAP32, ARHGAP39, ARHGAP42, ARHGEF1, ARHGEF2, ARHGEF40, ARHGEF6, ARIH1, ARL5B, ARL6IP6, ASAP2, ASB3, ASB7, ASS1, ATAD3A, ATG101, ATG4D, ATN1, ATP13A1, ATP13A2, ATP2B1, ATP2C1, ATP5IF1, ATP6V0A1, ATP6V0A2, ATP6V0D1, AUTS2, AXIN1, AZGP1, B3GLCT, BBS2, BCKDHA, BCKDHB, BCL9L, BCR, BICC1, BICRAL, BIRC2, BLVRB, BOP1, BPHL, BTRC, C1orf226, C2CD3, C6orf136, CA2, CALML5, CALR, CAMK2D, CAMK2G, CAMKK1, CAMKK2, CAPN1, CAPN2, CARM1, CARS2, CASP14, CBFB, CBR1, CC2D1A, CC2D2A, CCDC102B, CCDC18, CCDC77, CCDC88A, CCDC88C, CCHCR1, CCSER2, CD151, CD47, CD59, CDC20, CDC42BPA, CDC42BPG, CDH2, CDK18, CDK4, CDK5, CDK5RAP2, CDKL5, CDS1, CELSR1, CELSR2, CENPE, CENPP, CEP112, CEP120, CEP128, CEP131, CEP135, CEP170B, CEP290, CEP295, CEP72, CEP78, CEP85, CEP85L, CEP89, CERS2, CERS5, CERS6, CGN, CGNL1, CHEK1, CHPF, CIRBP, CISD3, CIZ1, CKMT1A, CLCN7, CLDND1, CLIC4, CLK2, CLK3, CLN8, CLSTN3, CLTC, CNKSR3, CNOT1, CNOT10, CNOT3, CNTROB, COASY, COBL, COCH, COLGALT1, COPA, COPS9, COQ6, COQ8A, CORO2A, COX15, CPD, CPNE1, CPNE2, CPNE3, CPOX, CPT1A, CRBN, CRKL, CSNK1A1, CSNK1D, CSNK1E, CSNK1G3, CSNK2A2, CSPP1, CSTA, CSTB, CTBP1, CTBP2, CTNNAL1, CTNNB1, CTPS2, CTSB, CTSD, CTSH, CTSZ, CUL1, CYB5R1, CYB5R3, CYFIP1, CYFIP2, CYP4X1, CYTH1, CYTH3, DAB2IP, DACT3, DAD1, DALRD3, DARS2, DAZAP1, DBT, DCAF7, DCD, DCK, DCPH1, DDX51, DEGS1, DENND11, DEPDC1B, DERL3, DGAT1, DHCR24, DHRS1, DHX30, DIP2A, DIP2B, DIPK1B, DIS3L, DLG5, DMAC2L, DMD, DMPK, DNAJA3, DNAJB11, DNAJB2, DNAJC10, DNAL4, DNMBP, DNPEP, DOCK11, DOCK3, DOCK6, DOCK9, DOLPP1, DPAGT1, DPY19L1, DPY19L3, DPYSL4, DRAM2, DROSHA, DST, DSTN, DTNA, DTX2, DTX3L, DYNC1H1, DYNC2H1, DYNLT1, DYRK1B, DZIP1, EBP, ECI1, ECPAS, EEA1, EFNB2, EFR3B, EI24, EIF1, EIF2D, EIF3L, EIF4A2, ELMO2, ELMOD2, ELOVL1, ELOVL6, EMC8, EPB41L1, EPB41L4A, EPG5, EPHA2, EPHA7, EPPK1, ERAP2, ERBB4, ERBIN, ERC1, ERGIC3, ERLEC1, ERMP1, ETNK1, EXPH5, F13A1, FADS1, FAHD1, FAM111B, FAM120C, FAM168A, FAM184A, FAM193A, FAM193B, FAM91A1, FAR2, FARP1, FARP2, FARSB, FASTKD2, FAU, FBLN5, FBN2, FBRSL1, FBXL12, FBXL18, FBXO17, FBXO22, FBXO3, FBXO33, FCGRT, FDXR, FH, FITM2, FKBP10, FLAD1, FLRT2, FN1, FN3KRP, FOCAD, FOXF2, FRMD4B, FRMD6, FRS2, FSCN1, FTSJ1, FURIN, FYN, FZD3, G6PC3, GALK1, GANAB, GAPDH, GARS1, GATD1, GCDH, GCLC, GDI2, GDPGP1, GFM1, GFM2, GFPT2, GIGYF1, GK, GK2, GLA, GLI2, GLI3, GLMN, GLT8D1, GM2A, GMDS, GMPPA, GNA11, GNA13, GNAI1, GNAI3, GNAZ, GNB1, GNB1L, GNB2, GNB4, GNG12, GOLGA3, GPAA1, GPAT3, GPR101, GPR108, GPR137, GPR180, GPSM1, GPX1, GRAMD1A, GRB10, GRPEL2, GRWD1, GSDMA, GSK3B, GSR, GSTM3, GTF2H3, GTPBP2, GUF1, HACE1, HADH, HADHA, HAGH, HBA1, HBB, HDAC4, HDHD5, HEATR3, HERC4, HIF1AN, HIPK2, HK1, HLA-A, HLA-B, HNRNPH1, HNRNPLL, HPF1, HPRT1, HROB, HSDL2, HSPA14, HSPB1, HTT, HUNK, HUS1, HUWE1, HYCC1, IDE, IDH3A, IDH3G, IFNGR1, IFRD1, IFT140, IFT88, IGF2BP3, IGSF3, IKBKB, IMPA2, INAVA, INTS15, INTS7, INTS8, INTS9, IQCB1, ISOC2, ITIH2, ITIH3, ITM2B, JAGN1, JAK1, KBTBD11, KCMF1, KCNS1, KCTD10, KCTD3, KDELR1, KDM4C, KDM4D, KIAA0753, KIAA1217, KIAA1549, KIAA1586, KIAA1671, KIDINS220, KIF14, KIF1C, KIF24, KIF26B, KIF2A, KIF7, KIFAP3, KIRREL1, KLHL11, KMT2B, KPNA1, KPNA6, L2HGDH, L3HYPDH, LAMP1, LARS2, LATS1, LATS2, LCLAT1, LCMT2, LGALS7, LGMN, LGR4, LMAN1, LMAN2, LMF2, LMNA, LONP1, LONP2, LONRF2, LOX, LPCAT1, LPCAT2, LPCAT3, LRCH3, LRRC14, LRRC40, LRRC8C, LRRC8E, LSM4, LSR, LTA4H, LXN, LYN, LYZ, LZTS2, MACF1, MAF1, MAP2K3, MAP2K5, MAP2K7, MAP3K7, MAP4K4, MAPKAP1, MARK2, MARK3, MBOAT7, MBTPS2, MCC, MCCC1, MCCC2, MCM3AP, MCMBP, MCOLN3, MCTP2, MCUB, MEIOC, MEMO1, MET, METTL17, MEX3C, MEX3D, MFGE8, MFN2, MFSD11, MGAT1, MGST2, MIB2, MICU1, MICU2, MID1, MID2, MIF, MINK1, MIPEP, MIS18BP1, MLST8, MLYCD, MOCS3, MRI1, MT-CYB, MT-ND4, MTCL1, MTFMT, MTHFD1, MTHFD1L, MTMR10, MTOR, MTPAP, MUCL1, MVK, MYH2, MYO1C, NABP2, NAMPT, NARS2, NAV1, NAV2, NCCRP1, NCK2, NCKAP1, NCKAP5L, NCS1, NCSTN, NDC1, NDFIP1, NDUFA11, NDUFAF3, NDUFB4, NEU1, NF2, NFATC4, NFXL1, NHS, NHSL2, NID1, NIP7, NIPA1, NMD3, NOA1, NOAZFP, NOMO1, NOS1AP, NOTCH1, NOTCH2, NPAS1, NPEPPS, NPHP1, NPHP4, NR2F1, NR2F2, NRAS, NRM, NRP2, NSDHL, NTPCR, NUBP1, NUBP2, NUDT16L1, NUDT19, NUP210, NYNRIN, OAS3, OAT, OBSCN, OBSL1, ODF2, OFD1, OGDH, OR13F1, OSGEP, OTUB1, PA2G4, PACC1, PAM16, PAN3, PAPLN, PARD3B, PARS2, PATJ, PAXIP1, PCCA, PCED1A, PCGF3, PCID2, PCK2, PCNA, PCNT, PCSK6, PDCD6IP, PDE3B, PDHA1, PDHB, PDP1, PDXP, PDZD11, PDZRN3, PEAK1, PEX11B, PEX3, PFKL, PFN1, PGAP1, PGAP4, PGGT1B, PGK1, PGM2, PGM2L1, PHLDB1, PHLDB2, PHLDB3, PIAS3, PIEZO2, PIGO, PIGT, PIGX, PIK3CA, PIK3CB, PIK3R1, PIK3R2, PIP, PIP5K1A, PISD, PITHD1, PITPNB, PLCH1, PLEKHA5, PLEKHA6, PLEKHA7, PLEKHF1, PLEKHG1, PLEKHH1, PLEKHH2, PLK1, PLOD1, PLXNA1, PLXNA2, PMM2, PMPCB, PNKP, PNPLA6, POGLUT2, POLD2, POLE2, POLG, POLRMT, POMGNT1, POMT1, POMT2, PON2, PORCN, PPA1, PPFIA1, PPFIBP1, PPFIBP2, PPIB, PPIF, PPM1L, PPP1R13B, PPP1R3D, PPP2CB, PPP4R4, PRADC1, PRAG1, PRDM6, PRICKLE1, PRICKLE2, PRICKLE3, PRKAR1A, PRKCA, PRKCD, PRKCQ, PRKDC, PRMT6, PROS1, PSMF1, PTCD2, PTDSS2, PTEN, PTGES3, PTGR1, PTK7, PTPN14, PTPN2, PTPN21, PTPN9, PTPRF, PTPRK, PTS, PUSL1, PWP2, PXMP4, PYGB, PYGM, QTRT2, RAB32, RAB3A, RAB40C, RAB4A, RABGGTA, RAC3, RALGAPA1, RANBP10, RASA2, RASAL2, RASSF1, RASSF2, RASSF7, RCC1L, RCE1, RCN2, RDH11, RDH14, RERE, RETSAT, RFT1, RGP1, RHBDD2, RHBDD3, RHOBTB3, RHOC, RHOT1, RICTOR, RIOK2, RIPK2, RLIG1, RMC1, RNF216, RNGTT, RNH1, RNPEP, RO60, ROBO1, ROBO2, ROR1, RPF1, RPGR, RPGRIP1L, RPS19, RPS25, RPS6KA3, RPUSD3, RRAS2, RSPRY1, RTKN, RTN3, RUNX1, RUNX2, RUNX3, RUSC2, RUSF1, S100A14, S100A7, S100A9, S100P, SACK1B, SACK1G, SACK1H, SACM1L, SACS, SAMD11, SARM1, SARS2, SBF1, SBF2, SC5D, SCAMP2, SCAMP4, SCCPDH, SCD5, SCRIB, SDF2, SDK1, SDR39U1, SEC24C, SEC61A1, SEC61B, SENP1, SERGEF, SERPINB1, SERPINB12, SERPINB3, SERPINB7, SERPINE2, SESN1, SFXN2, SFXN4, SGPL1, SH2D5, SHANK2, SHISA8, SHKBP1, SHOC2, SHPK, SHROOM3, SIK2, SIPA1L1, SIPA1L2, SIPA1L3, SIRT5, SKIC8, SLC15A4, SLC19A1, SLC19A2, SLC1A4, SLC20A1, SLC25A13, SLC25A15, SLC25A16, SLC25A22, SLC25A40, SLC25A46, SLC27A2, SLC27A3, SLC27A4, SLC2A1, SLC2A13, SLC30A7, SLC33A2, SLC35C1, SLC35E3, SLC38A10, SLC39A14, SLC39A7, SLC43A1, SLC46A1, SLC61A1, SLC7A11, SLC7A5, SLC7A6, SLC9A7, SMAD2, SMAD3, SMAD5, SMPD4, SNCAIP, SNTB1, SNTB2, SNX27, SOD1, SP1, SP3, SPATA24, SPATA2L, SPG21, SPR, SPRYD3, SPRYD7, SPTLC2, SRCIN1, SRD5A3, SRGAP1, SRGAP2, SRR, STAT5B, STOX2, STRADB, STXBP1, SUCLA2, SUMO3, SUN1, SUPV3L1, SYNGR2, SYPL1, SYS1, SYVN1, TAB2, TAB3, TANC1, TANC2, TAOK2, TAOK3, TAP1, TAP2, TAPBP, TARBP1, TBC1D31, TBCK, TCEAL1, TENM3, TENM4, TEX30, TFB1M, TFRC, TGM1, TGM3, THNSL1, THOC3, TIMCC, TIMM23, TLCD2, TLCD4, TM7SF3, TM9SF2, TM9SF4, TMED2, TMED3, TMED4, TMED5, TMED7, TMED9, TMEM115, TMEM129, TMEM131, TMEM131L, TMEM132E, TMEM161A, TMEM161B, TMEM164, TMEM168, TMEM175, TMEM192, TMEM201, TMEM259, TMEM33, TMEM39A, TMEM39B, TMEM41B, TMEM59, TMEM63A, TMEM68, TMEM87A, TMEM94, TMPPE, TNFRSF10B, TNIK, TNRC6A, TOGARAM1, TOMM40, TOMM40L, TOR1A, TOR2A, TPI1, TRAF2, TRAF4, TRAF7, TRAFD1, TRIM14, TRIM37, TRIM4, TRO, TROAP, TRRAP, TSFM, TSPO, TTC39A, TTLL12, TUBB2B, TUBB3, TUBB4B, TUBB6, TUBG1, TUBGCP6, TXNDC5, TYK2, TYSND1, UACA, UAP1, UBE2E1, UBE2E2, UBE2N, UBE2S, UBE3C, UBR2, UBR4, UCHL1, UGT8, UHRF1, UNC5B, UQCRC1, UQCRC2, USP3, USP31, USP53, USP54, USP6NL, USP9X, UTP14C, UTP18, UTRN, VANGL1, VANGL2, VDAC2, VKORC1, VKORC1L1, VLDLR, VPS26B, VRK1, WASF2, WDR6, WDR81, WDTC1, WFDC12, WT1, WWC1, WWC2, WWP2, XIAP, XPR1, YARS2, YTHDC2, ZBTB17, ZBTB21, ZC3H12C, ZC3H13, ZCCHC4, ZDHHC13, ZDHHC17, ZDHHC21, ZDHHC5, ZDHHC6, ZDHHC8, ZFP82, ZFP90, ZHX1, ZIC2, ZKSCAN8, ZMIZ2, ZMPSTE24, ZNF143, ZNF302, ZNF32, ZNF345, ZNF566, ZNF655, ZNF664, ZNF711, ZNF765, ZNF768, ZNF780A, ZNF91, ZNRF3, ZSWIM8

Column: 42003_2025_9422_MOESM3_ESM.xlsx-SD_2-PRICKLE2
Genes (1261): A2M, AARSD1, AASS, ABCB1, ABCB10, ABCB6, ABCC1, ABCC10, ABCC4, ABHD11, ABHD14B, ABHD16A, ABHD17B, ABHD6, ABI1, ACACA, ACACB, ACAD9, ACADM, ACADSB, ACAP2, ACAT1, ACO2, ACOT13, ACOT7, ACOT8, ACOT9, ACP1, ACSF3, ACSL1, ACSL3, ACSL4, ACSS1, ADAM10, ADAM9, ADAMTS1, ADGRE5, ADGRG6, ADPGK, ADPRS, ADRM1, ADSS2, AFF3, AGAP3, AGK, AGPAT1, AGPAT4, AGPAT5, AGPS, AGTRAP, AHR, AHSG, AIG1, AIMP2, AK1, AKAP8L, AKT1, AKT3, ALDH1B1, ALDH2, ALDH5A1, ALDH9A1, ALG10, ALG11, ALG12, ALG3, ALG9, ALKBH1, ALKBH4, ALMS1, ALOX12B, ALS2, AMDHD2, AMFR, AMZ2, ANKEF1, ANKRD13B, ANKRD26, ANKRD49, ANO10, ANTXR1, ANXA11, ANXA7, AP1G1, AP1M1, AP2A1, AP3M1, AP5B1, APAF1, APEX1, APOB, ARFGEF2, ARG1, ARGLU1, ARHGAP22, ARHGAP32, ARHGAP39, ARHGEF1, ARHGEF2, ARIH1, ARL5B, ARL6IP4, ARL6IP6, ARV1, AS3MT, ASB3, ASB7, ASH1L, ASS1, ATAD3A, ATAD3B, ATG101, ATG4D, ATG9A, ATL2, ATN1, ATP13A1, ATP13A2, ATP1A1, ATP2B1, ATP2B4, ATP2C1, ATP5IF1, ATP5MK, ATP5PO, ATP6AP1, ATP6V0A1, ATP6V0A2, ATP6V0D1, ATP6V1C1, ATXN1L, AUTS2, AZGP1, B3GLCT, B4GALT7, BBS2, BCKDHA, BCKDHB, BCL9L, BCR, BICC1, BICRAL, BIRC2, BLVRB, BMP2K, BOP1, BPHL, C17orf75, C6orf136, CAD, CALML5, CALR, CAMK2D, CAMKK1, CAMKK2, CAPN1, CAPN2, CARM1, CARS2, CASP14, CBFB, CBR1, CCDC102B, CCDC171, CCDC8, CCDC88A, CCDC88C, CCT3, CCT4, CCT5, CCT7, CD151, CD47, CD59, CDC20, CDH2, CDK18, CDK4, CDK5, CDS1, CENPE, CENPK, CENPP, CENPV, CEP131, CEP170B, CEP295, CEP76, CEP85, CEP85L, CERS1, CERS2, CERS5, CERS6, CFL2, CGN, CGNL1, CHCHD3, CHPF, CISD3, CIZ1, CLCN7, CLDND1, CLIC4, CLK2, CLK3, CLN8, CLPTM1L, CLSTN3, CLTC, CNBP, CNKSR3, CNNM2, CNNM3, CNOT10, CNTROB, COBL, COCH, COL1A1, COL1A2, COLGALT1, COPS9, COQ6, CORO2A, COTL1, COX15, CPD, CPNE1, CPNE3, CPOX, CPT1A, CRBN, CRKL, CSNK1D, CSNK1E, CSNK2A2, CSTA, CSTB, CTBP1, CTBP2, CTNNB1, CTPS2, CTSB, CTSD, CTSH, CTSZ, CUL1, CUL3, CYB5R1, CYFIP1, CYFIP2, CYP20A1, CYP2S1, CYP4X1, CYTH1, CYTH3, D2HGDH, DAB2, DAB2IP, DACT3, DAD1, DALRD3, DARS1, DARS2, DAZAP1, DBT, DCAF13, DCAF6, DCAF7, DCD, DCK, DCLK1, DCPH1, DCTD, DCXR, DDX51, DEGS1, DENND11, DENND1A, DERL2, DGAT1, DGKQ, DHCR24, DHCR7, DHRS1, DHRS4, DHRSX, DHX30, DHX32, DHX33, DHX40, DHX9, DIPK1B, DIS3, DIS3L, DISC1, DLAT, DLG5, DMAC2L, DNAJA3, DNAJB11, DNAJB2, DNAJB6, DNAJC10, DNPEP, DOCK3, DOLK, DOLPP1, DPAGT1, DPY19L1, DPY19L3, DPYSL4, DRAM2, DROSHA, DST, DSTN, DTX2, DYNC1H1, DYNLT1, DYRK1B, EBP, ECI1, EEA1, EFR3A, EHHADH, EI24, EIF2D, EIF3L, EIF4A2, ELMO2, ELMOD2, ELOVL1, ELOVL6, ELOVL7, EMC1, EMC7, EMC8, EML6, ENTPD5, EPB41L1, EPB41L4A, EPCAM, EPG5, EPHA2, EPHA7, EPPK1, ERAP1, ERAP2, ERBIN, ERG28, ERGIC3, ERLEC1, ERMP1, ETNK1, F13A1, FADS1, FAHD1, FAHD2A, FAM111B, FAM168A, FAM184A, FAM193A, FAM193B, FAM20B, FAM91A1, FAR1, FAR2, FARP2, FARSB, FASTKD2, FASTKD5, FBLN5, FBN2, FBRS, FBRSL1, FBXL12, FBXL18, FBXO17, FBXO22, FBXO3, FBXO33, FCGRT, FDXR, FECH, FEM1B, FH, FITM2, FKBP10, FLAD1, FLII, FMNL2, FMNL3, FN1, FN3KRP, FOCAD, FOXF2, FOXRED1, FRMD4B, FRMD6, FSCN1, FURIN, FZD3, G6PC3, GALK1, GANAB, GAPDH, GARS1, GATB, GATD1, GCDH, GCLC, GDI2, GDPGP1, GFM1, GFM2, GFPT1, GFPT2, GK, GK2, GLA, GLI2, GLI3, GLS, GM2A, GMDS, GMPPA, GMPS, GNA11, GNA13, GNAI1, GNAI2, GNAI3, GNAS, GNB1, GNB1L, GNB2, GNB4, GNG12, GPAA1, GPAT3, GPR101, GPR108, GPR137, GPR155, GPR180, GPSM1, GPX1, GRAMD1A, GRB10, GSDMA, GSE1, GSK3A, GSK3B, GSR, GSTCD, GSTM3, GTF2H3, GTPBP2, GUF1, GULP1, HACE1, HACL2, HADH, HADHA, HADHB, HAGH, HAX1, HBB, HDAC4, HDHD5, HEATR3, HECA, HERC4, HEXB, HIBCH, HIF1AN, HIPK2, HIRIP3, HK1, HK2, HLA-A, HLA-B, HNRNPH1, HNRNPH3, HNRNPLL, HOXB13, HPF1, HPRT1, HROB, HSD17B11, HSD17B7, HSDL2, HSPA14, HSPB1, HUNK, HUS1, HUWE1, HYCC1, IDH3A, IDH3G, IFNGR1, IFRD1, IFT88, IGF2BP2, IGF2BP3, IMMT, IMPA2, INAVA, INPP1, INPP5K, INTS11, INTS7, INTS8, INTS9, ISCA1, ISOC2, ITFG1, ITIH2, ITIH3, JAGN1, KBTBD11, KCMF1, KCNS1, KCTD10, KCTD3, KDM4C, KDM4D, KDSR, KIAA1217, KIAA1549, KIAA1586, KIDINS220, KIF14, KIF1B, KIF1C, KIF24, KIF26B, KIF2A, KIF7, KIFAP3, KIFBP, KIFC1, KIRREL1, KLHL11, KLHL15, KPLCE, KPNA1, KPNA6, KPNB1, L2HGDH, L3HYPDH, LAMC1, LAMP1, LAMP2, LARS2, LATS2, LCLAT1, LCMT2, LGALS3BP, LGMN, LGR4, LIPA, LMAN1, LMAN2, LMAN2L, LMF2, LMNA, LMNB2, LONP1, LONP2, LONRF2, LORICRIN, LOX, LPCAT1, LPCAT2, LPCAT3, LRCH3, LRPPRC, LRRC14, LRRC40, LRRC8C, LRRC8E, LSM4, LTA4H, LXN, LYN, LYZ, LZTS2, MACIR, MAF1, MAIP1, MAL2, MALT1, MAP2K3, MAP2K5, MAP2K7, MAP3K7, MAP4K4, MAPK8, MAPKAP1, MBD1, MBOAT2, MBOAT7, MBTPS2, MCC, MCCC1, MCCC2, MCM2, MCM3AP, MCMBP, MCOLN3, MCTP2, MED16, MEIOC, MEMO1, METTL17, MEX3C, MEX3D, MFGE8, MFN2, MFSD1, MFSD11, MGST2, MGST3, MIB2, MICU1, MICU2, MID1, MIEF1, MIF, MINK1, MINPP1, MIPEP, MLST8, MLYCD, MOCS3, MORC3, MRI1, MRPL10, MRPS2, MRPS27, MRPS6, MRTO4, MSMO1, MT-CO1, MT-CO3, MT-CYB, MT-ND4, MTCL1, MTFMT, MTHFD1, MTHFD1L, MTMR10, MTOR, MTPAP, MUCL1, MVK, MYH2, MYO1B, MYO1C, MYO3B, NAE1, NAMPT, NARS2, NAT1, NCCRP1, NCKAP1, NCKAP5, NCKAP5L, NCLN, NCSTN, NDC1, NDUFA11, NDUFAF3, NEMP1, NEU1, NFATC4, NFS1, NFXL1, NHS, NID1, NIFK, NIN, NIP7, NIPA1, NLRX1, NMD3, NOA1, NOAZFP, NOMO1, NPAS1, NPEPPS, NR2F1, NR2F2, NRAS, NRM, NRP1, NRP2, NSDHL, NSMCE2, NSUN2, NSUN4, NTPCR, NUBP1, NUBP2, NUDT16L1, NUDT19, NUP155, NUP210, NUP43, NUP62, OAS3, OAT, OBSCN, OBSL1, OGDH, OR13F1, OSGEP, OSGEPL1, OTUB1, OTUD7B, OTULINL, PA2G4, PANK4, PAPLN, PAPSS2, PARD3B, PARL, PARP2, PARS2, PATJ, PAWR, PAXIP1, PBDC1, PC, PCCA, PCCB, PCED1A, PCGF3, PCID2, PCK2, PCMT1, PCNT, PCSK6, PDCD6IP, PDHA1, PDHB, PDIA6, PDP1, PDXP, PDZD11, PDZRN3, PEAK1, PELO, PEX11B, PEX3, PEX6, PFAS, PFKL, PFN1, PGAP1, PGAP4, PGGT1B, PGK1, PGLS, PGM2, PGM2L1, PHLDB1, PHLDB2, PIAS3, PIEZO2, PIGN, PIGO, PIGT, PIGX, PIP, PIP5K1A, PISD, PITHD1, PITPNB, PKM, PLCH1, PLD3, PLD6, PLEKHA5, PLEKHA6, PLEKHA7, PLEKHF1, PLEKHG1, PLEKHH2, PLOD1, PLOD2, PLPP6, PLXNA2, PMM2, PMPCB, PNPLA6, PODXL2, POGLUT2, POLD2, POLE2, POLG, POLR1A, POLR1B, POLRMT, POMT1, POMT2, PON2, PORCN, PPA1, PPFIBP2, PPIB, PPIF, PPM1L, PPP1R13B, PPP1R3D, PPP2CB, PPP4R4, PRADC1, PRAG1, PRICKLE2, PRICKLE3, PRKCA, PRKCD, PRKCQ, PRKDC, PRMT6, PROS1, PRPSAP2, PSMD8, PSMF1, PSMG1, PTCD2, PTDSS2, PTEN, PTGES3, PTGR1, PTGR2, PTGR3, PTK7, PTPN14, PTPN2, PTPN21, PTPN9, PTPRK, PTRH2, PTS, PUSL1, PWP2, PXMP4, PYGB, PYGM, QNG1, QTRT2, RAB1A, RAB32, RAB34, RAB3A, RAB3D, RAB4A, RAB6A, RAB8B, RABGGTA, RABL3, RAC3, RALB, RASA2, RASAL2, RASSF1, RASSF2, RASSF7, RBM15, RCC1, RCC1L, RCE1, RCN2, RDH11, RDH14, RERE, RETSAT, RFT1, RFTN1, RGP1, RGPD8, RGS12, RHBDD2, RHBDD3, RHOBTB3, RHOC, RHOG, RHOT1, RHOT2, RICTOR, RIPK1, RLIG1, RMC1, RMND1, RNF216, RNF31, RNF6, RNGTT, RNH1, RNPEP, RO60, ROBO1, ROR1, RPF1, RPGR, RPIA, RPL10, RPL17, RPN1, RPS19, RPS25, RPS28, RPS5, RPS6KA3, RPUSD3, RRAGA, RRAS, RRAS2, RRP7A, RSPRY1, RTKN, RTN3, RUNX1, RUNX2, RUNX3, RUSC2, RUSF1, S100A14, S100A7, S100A9, S100P, SACK1B, SACM1L, SAE1, SAMD11, SARM1, SARS2, SBF2, SC5D, SCAMP2, SCCPDH, SCD5, SCGB1D2, SCRIB, SDF2, SDHC, SDR39U1, SEC24C, SEC61A1, SEC61B, SELENOF, SENP1, SERGEF, SERPINB1, SERPINB3, SERPINB6, SERPINB7, SERPINE2, SESN1, SESN3, SFXN2, SFXN3, SFXN4, SGPL1, SGPP1, SH2D5, SHANK2, SHISA8, SHKBP1, SHOC2, SHPK, SIK2, SIPA1L3, SIRT5, SKIC8, SLC11A2, SLC15A4, SLC16A10, SLC17A5, SLC19A2, SLC1A4, SLC20A1, SLC25A1, SLC25A12, SLC25A13, SLC25A15, SLC25A16, SLC25A19, SLC25A20, SLC25A21, SLC25A22, SLC25A40, SLC25A44, SLC25A46, SLC27A2, SLC27A3, SLC27A4, SLC29A2, SLC2A1, SLC2A13, SLC30A3, SLC30A7, SLC35A1, SLC35B1, SLC35B2, SLC35C1, SLC35E1, SLC35E3, SLC35F2, SLC35F6, SLC38A10, SLC38A7, SLC39A11, SLC39A14, SLC39A7, SLC43A1, SLC46A1, SLC5A6, SLC61A1, SLC66A3, SLC75A1, SLC7A5, SLC7A6, SLC9A7, SMAD2, SMAD3, SMAD4, SMAD5, SMC5, SMPD4, SMU1, SNX27, SOAT1, SOD1, SP1, SP3, SPCS2, SPG21, SPR, SPRYD7, SPTLC1, SPTLC2, SQOR, SRCIN1, SRD5A3, SRGAP2, SRR, SSBP1, STAT1, STAT5B, STON1, STOX2, STRADB, STXBP1, STXBP3, SUCLA2, SUCLG1, SUCLG2, SUMO3, SUN1, SUPV3L1, SURF4, SYNGR2, SYPL1, SYS1, SYVN1, TAB2, TAB3, TACO1, TANC1, TANC2, TAOK2, TAP1, TAP2, TAPBP, TARBP1, TARS2, TBC1D31, TBCK, TBKBP1, TBL2, TBL3, TCEAL1, TENM3, TFB1M, TFRC, TGM3, THAP9, THNSL1, THOC3, TIGAR, TIMCC, TIMMDC1, TLCD1, TLCD2, TLCD4, TM7SF3, TM9SF2, TM9SF4, TMED2, TMED3, TMED4, TMED5, TMED7, TMED9, TMEM126B, TMEM129, TMEM131L, TMEM147, TMEM161A, TMEM161B, TMEM164, TMEM168, TMEM175, TMEM177, TMEM192, TMEM201, TMEM209, TMEM214, TMEM223, TMEM259, TMEM33, TMEM39A, TMEM39B, TMEM41B, TMEM63A, TMEM87A, TMEM87B, TMEM94, TMEM97, TMLHE, TMPPE, TMT1B, TMX3, TNRC6A, TOMM40, TOMM40L, TOR1A, TOR2A, TPI1, TRAF2, TRAF7, TRAFD1, TRAM1, TRIM14, TRIM37, TRIM4, TRMT5, TRMU, TRO, TROAP, TRPM7, TSFM, TSPO, TTC21A, TTC27, TTC39A, TTLL12, TUBB, TUBB2B, TUBB3, TUBB4B, TUBB6, TUBG1, TXNDC5, TYK2, TYSND1, TYW5, UACA, UAP1, UBA3, UBE2E1, UBE2E2, UBE2E3, UBE2N, UBE2Z, UBE3C, UBR2, UBR4, UCHL1, UGCG, UGDH, UGT8, UNC5B, UQCRC1, UQCRC2, URGCP, USP3, USP30, USP31, USP54, USP6NL, USP9X, UTP14C, UTP18, UTP20, UTRN, VANGL1, VANGL2, VDAC2, VDAC3, VKORC1, VKORC1L1, VLDLR, VPS26B, VRK1, VTA1, WASF2, WASHC4, WDR18, WDR6, WDR75, WDR81, WDTC1, WFDC12, WT1, WWC2, WWP2, XIAP, XPR1, YARS2, YIF1A, YTHDC1, YWHAQ, ZBTB17, ZC3H13, ZCCHC4, ZDHHC13, ZDHHC17, ZDHHC21, ZDHHC6, ZFP82, ZFP90, ZG16B, ZIC2, ZKSCAN8, ZMPSTE24, ZNF100, ZNF143, ZNF184, ZNF234, ZNF302, ZNF32, ZNF326, ZNF566, ZNF654, ZNF655, ZNF664, ZNF684, ZNF711, ZNF740, ZNF765, ZNF768, ZNF780A, ZNF91, ZNF93, ZNRF3, ZSWIM8
